Paper: PMC8010303
Gene lists read by software from the paper's tables and supplementary files (Rummagene). Names were converted to human gene symbols, whatever the organism studied; row order is not kept.

Column: Table_1.DOCX-1-HGNC_symbol_1
Caption: in the protein data set for further analysis (289 proteins had one unique peptide; **Supplementary Figure 1**)  Click here for additional data file
Genes (26): ALDOC, ANP32A, AP2B1, CA1, CD44, COL6A1, FBLN5, FSTL1, GAPDHS, GFRA2, GOLIM4, H2BC11, HBD, KRT9, LDHB, MFAP4, OR1N2, PCDH1, PEBP4, PI16, PNP, PRDX2, PTPRF, SNED1, TUBB, YBX1

Column: Table_1.DOCX-1-HGNC_symbol_2
Caption: in the protein data set for further analysis (289 proteins had one unique peptide; **Supplementary Figure 1**)  Click here for additional data file
Genes (27): ALDOB, ALDOC, APOA2, ATRN, B2M, B3GALNT1, CA2, CLEC3B, EEF1A1, FAM174A, FBLN5, FSTL1, GPR158, HBZ, KIAA1549L, LAMP2, LDHA, LDHB, MIF, NBL1, NPY, PENK, PIK3IP1, PLD3, PTPRN, TUBB, UBA52

Column: Table_1.DOCX-2-HGNC_symbol
Caption: in the protein data set for further analysis (289 proteins had one unique peptide; **Supplementary Figure 1**)  Click here for additional data file
Genes (22): ADAM22, APLP2, APOM, C1S, C7, CLSTN3, CNTFR, CPB2, DHX8, EPDR1, KRT19, LAMA2, LGALS3BP, LRG1, NFASC, NRN1, PAM, PTPRN, SCG5, SEMA7A, SERPINA7, ST6GAL2
